Paper: PMC4390745
Source: Rummagene, which extracts columns of genes from supplementary tables. Genes are given as human symbols even where the study used another organism, and not in the table's order.

Column: jlm-03-73.nxml--Name
Caption: mechanisms, however, is still unclear. The characteristics of the six IGFBPs are summarized in **Table 1**  IGFBP familyIGFBP-1IGFBP-2IGFBP-3IGFBP-4IGFBP-5IGFBP-6
Genes (5): IGFBP3, IGFBP5, IGFBP4, IGFBP6, IGFBP1
